Paper: PMC4934657
Gene lists read by software from the paper's tables and supplementary files (Rummagene). Names were converted to human gene symbols, whatever the organism studied; row order is not kept.

Column: v1.xml-Table_1-FA_Protein
Genes (14): FANCG, SMARCA4, BLM, XRCC3, FANCA, ZBTB32, FANCD2, PCNA, SEM1, SNX5, BRCA1, FANCC, DAXX, RAD51
